Paper: PMC12867336
Source: Rummagene, which extracts columns of genes from supplementary tables. Genes are given as human symbols even where the study used another organism, and not in the table's order.

Column: fgene-16-1737945.nxml-TABLE_3-A_cerana-southern_China
Genes (13): MT-ND6, MT-ND4, MT-CYB, MT-ND3, MT-CO1, MT-ATP8, MT-CO3, MT-ND1, MT-ND4L, MT-ND5, MT-CO2, MT-ATP6, MT-ND2
